Paper: PMC13514615
Source: Rummagene, which extracts columns of genes from supplementary tables. Genes are given as human symbols even where the study used another organism, and not in the table's order.

Column: v1.xml-Table_A1-Code
Genes (14): BBS9, C12orf57, C2, C3, C4A, C5, C6, C7, C9, NUCLEOLIN, PLAC8, POLR3H, SUPT20H, TBL1XR1
